Paper: PMC3308032
Source: Rummagene, which extracts columns of genes from supplementary tables. Genes are given as human symbols even where the study used another organism, and not in the table's order.

Column: gm293.nxml--Target
Caption: on drugs administered to GBM patients in TCGA cover 64 unique drugs. Using DrugBank [**2**]  Glioblastoma drug targetsRARASTMN4COX2RAF1ESR1
Genes (5): ESR1, MT-CO2, RAF1, RARA, STMN4
